Paper: PMC12861336
Source: Rummagene, which extracts columns of genes from supplementary tables. Genes are given as human symbols even where the study used another organism, and not in the table's order.

Column: v1.xml-Table_2-ECM_factor
Genes (14): COL3A1, THBS1, VTN, COL6A1, TNC, FBN1, LUM, SPP1, COL5A1, OMD, PTEN, FN1, LAMA1, SPARC
